Paper: PMC7789805
Source: Rummagene, which extracts columns of genes from supplementary tables. Genes are given as human symbols even where the study used another organism, and not in the table's order.

Column: bsr-41-bsr20193517.nxml--Hub_node
Caption: in the STRING database, the top 10 hug nodes with higher degrees were screened (**Table 3**)  The top 10 hug nodes in protein–protein interaction networkGAPDHEGFRACTBESR1CDK1CXCL8CD44KRASPTGS2SMC3
Genes (10): ACTB CD44 CDK1 CXCL8 EGFR ESR1 GAPDH KRAS PTGS2 SMC3
